Source: Rummagene, which extracts columns of genes from supplementary tables. Genes are given as human symbols even where the study used another organism, and not in the table's order.

Genes (28): NFE2L2, KEAP1, CASP3, RXRA, MAF, SOD1, PPARG, BCL2, PRDX3, TP53, CD36, TBP, ACTB, PRDX6, GPX1, CAT, RELA, IKBKB, SOD3, GPX2, GPX3, PRDX1, PRDX4, GAPDH, GPX4, PPARA, SOD2, NFKB1
Column: cimb-46-00544.nxml-Table_A3-Gene

Genes (14): RELA, CD36, SOD2, MAF, PRDX4, CASP3, SOD3, PRDX6, NFKB1, NFE2L2, KEAP1, GPX2, IKBKB, RXRA
Column: cimb-46-00544.nxml-Table_A4-Gene

Genes (23): PRDX3, KEAP1, TP53, CD36, NFKB1, RELA, SOD1, GPX4, BCL2, GPX3, SOD2, NFE2L2, GPX1, MAF, IKBKB, CASP3, PRDX1, PRDX4, CAT, PRDX6, SOD3, GPX2, RXRA
Column: cimb-46-00544.nxml-Table_2-Gene

Paper: PMC11352656
